Paper: PMC11705410
Source: Rummagene, which extracts columns of genes from supplementary tables. Genes are given as human symbols even where the study used another organism, and not in the table's order.

Column: HBM-46-e70114.nxml-TABLE_2-AHBA_identified
Genes (23): CCL19 MAP7 PRX IFI27 ELOVL7 LATS2 APOL3 COL18A1 CARD10 A2M IL4R MFAP4 CAPS PECAM1 FAM234A CLEC14A GCN1 ZEB2 SPINK8 SLC2A1 KCNMB1 COL1A2 CLDN5

Column: HBM-46-e70114.nxml-TABLE_2-UKB_replicated
Genes (6): CCL19 MAP7 ELOVL7 COL1A2 SLC2A1 IFI27

Column: HBM-46-e70114-s001.xlsx-Table_S1-Table_S1_Genes_identified_under_different_feature_selection_thresholds
Genes (121): MS4A4A TAGLN2 SERP2 VEGFC CTTN CCL2 S100A4 GFAP MFNG COLEC12 CAV1 SRGN CMTM3 APLN CD74 MYOF FUCA2 LMO2 SGCA FGL2 MCF2L2 CAPS SLC22A4 CCL19 GBP3 PLEKHA4 HIP1R ZEB2 CBFB CD44 COL18A1 HLA-DPA1 MFAP4 MARCO GIMAP1 NFASC A2M MED31 KCNMB1 RBM3 LPAR6 TENT5A MPDU1 HLA-DRB5 SPINK8 KHDC1 EFL1 PECAM1 B2M APOLD1 C1GALT1 CARD10 PLA1A PLXDC2 SPARC HLA-DRB1 KDSR COL1A2 SLC2A1 MATN3 DNER PLAT PRX KIAA1549L PPP1R13L SORCS1 TMSB4Y ACLY HTRA3 GLMN SMIM24 LMCD1 CLEC14A ELOVL7 LEF1 KHDRBS2 LIMS1 HLA-C APOL3 ABCG2 FARP2 BUB3 HLA-G ECSCR IL4R ZNF646 ISM1 CBLN4 TUBA1C TM9SF1 CALCOCO2 TEX29 IFI27 WASHC2C EMP2 TRIM62 HLA-E NMB CD163 UACA ACP5 HLA-DPB1 TLR2 ELK3 SOX13 MAP7 B4GALT1 GALNTL5 EML6 CLDN5 LATS2 PXN PIRT FAM13A VASP GCN1 ECM2 KHDC1L CDH23 ITGA1 FAM234A

Column: HBM-46-e70114-s001.xlsx-Table_S1-Unnamed_1
Genes (47): PRX CARD10 SPINK8 LATS2 PECAM1 GBP3 CCL2 ACP5 PTDSS2 IL4R TUBA1C GCN1 CLDN5 DGKD SLC2A1 ZNF345 ANXA2R ZEB2 MTF1 FARP2 CD163 ELOVL7 FLNB GIMAP1 MARCO ELF4 STK10 COL1A2 TTC7A APOL3 MAP7 CLEC14A CCL19 COL18A1 MPDU1 IFI27 FAM234A SRGN BRAT1 GFAP F11R CAPS IFITM1 ECM2 KCNMB1 A2M MFAP4

Column: HBM-46-e70114-s001.xlsx-Table_S1-Unnamed_2
Genes (39): IFI27 PECAM1 EMP2 CCL19 CDH23 KCNMB1 IL4R GPATCH4 DNAJA2 TTC7A CARD10 UACA SLC2A1 SPINK8 LEF1 CAPS GCN1 F11R CLEC14A ZEB2 MFAP4 FAM234A CHL1 MAP7 CLDN5 PTDSS2 SLC19A3 COL18A1 LMO2 SGCA PRX FGR ELOVL7 CALCOCO2 APOL3 A2M COL1A2 BRAT1 LATS2
